Paper: PMC13672637 (part 1 of 2)
Gene lists read by software from the paper's tables and supplementary files (Rummagene). Names were converted to human gene symbols, whatever the organism studied; row order is not kept.

Column: DataSheet4.xlsx-DEGs_targeted_by_REST-GENE_SYMBOL_green_MGO-downregulated_genes_orange_MGO-upregulated_genes
Genes (1004): AAMP, AAR2, AARS1, ABHD4, ABTB2, ACHE, ACTB, ACTG1, ACVR1B, ADAMTS4, ADAMTSL1, ADPRS, AEN, AFF4, AGRN, AGTRAP, AHCTF1, AHR, AIFM2, AIRIM, AKAP1, AKAP10, AKAP12, AKAP8L, AKIRIN1, ALAS1, ALCAM, ALDH6A1, ALDH7A1, ALKBH8, ALOXE3, AMBRA1, ANK3, ANKLE2, ANKRD11, ANKRD46, ANKRD52, ANKRD54, ANLN, AP5Z1, APOBEC3B, ARB2A, ARC, ARHGAP21, ARHGAP26, ARHGAP28, ARHGAP5, ARHGDIB, ARID1A, ARID2, ARID3B, ARMCX5, ARSJ, ART4, ASB1, ASB6, ASF1B, ASNS, ASPH, ASPM, ATG4D, ATP6V0A1, ATP6V0A2, ATP6V0E2, ATP6V1B2, ATXN1L, AUP1, AURKB, AXIN1, B3GNT5, BAG1, BAG3, BAP1, BAZ1A, BAZ2A, BBS9, BCHE, BCKDHB, BCL9L, BEND3, BEX2, BHLHE40, BIRC2, BIRC3, BIRC5, BLOC1S3, BLZF1, BMI1, BRAP, BRD2, BRIP1, BRMS1, BROX, BRPF1, BRPF3, BTN2A1, BUB1, BUB1B, BYSL, C19orf47, C1RL, C21orf91, C2CD2L, C3orf52, C5orf22, C6orf62, C8orf33, C9orf72, CACNA2D1, CACNB1, CACUL1, CADPS2, CALR, CALU, CAMK2D, CAMSAP2, CAPN7, CARS1, CAT, CAV1, CBFB, CBLL1, CCAR1, CCDC137, CCDC142, CCDC174, CCDC85B, CCDC9, CCNA2, CCNB1, CCNB2, CCNG1, CCNH, CCNL1, CCNT1, CD109, CD200, CD2BP2, CD302, CD55, CDC42EP2, CDC42EP4, CDC42SE1, CDC45, CDCA2, CDCA3, CDCA7, CDCA8, CDH24, CDK12, CDK5R1, CDKAL1, CDKN2AIP, CDKN2C, CDKN3, CDR2L, CEBPB, CEBPG, CEBPZ, CELSR3, CENPA, CENPE, CENPP, CENPW, CEP112, CEP55, CHAC1, CHCHD4, CHERP, CHMP1B, CHORDC1, CILK1, CIT, CKAP2L, CLASRP, CLCN4, CLCN7, CLDN11, CLK1, CLMP, CLP1, CLSPN, CLYBL, CNNM4, CNPY4, CNST, COL3A1, COL5A2, CPD, CPEB2, CPEB4, CPQ, CREBBP, CREM, CRIM1, CRTC2, CSGALNACT1, CSGALNACT2, CSRNP1, CSRNP2, CTCF, CTR9, CYB5D1, DAGLB, DBI, DCBLD2, DDI2, DDIT3, DDX21, DDX24, DDX27, DDX39B, DDX51, DDX55, DEDD, DEDD2, DENND2B, DENND4B, DEPDC1, DGCR8, DHFR, DHRS1, DHX34, DHX38, DHX8, DIAPH3, DLG5, DLST, DMTF1, DNAJB1, DNAJB2, DNAJC10, DNER, DOCK1, DPF2, DPH2, DPYD, DUS3L, DUSP1, DUSP10, DUSP5, DUT, DYNC1I1, DYRK1A, DYRK2, DYRK3, E2F3, E2F7, EAF1, ECE2, EED, EFEMP1, EFNB1, EGR1, EIF1, EIF1AD, EIF1B, EIF2B2, EIF2D, EIF3J, EIF4A3, EIF4G2, EIF5, EIF5A2, ELAPOR2, ELL, ELL2, EME2, ENTPD7, EP300, EPC1, EPHA5, ERAP1, ERCC6L, ERF, ERMP1, ERN1, ERRFI1, ETF1, ETV3, EXO1, EXOC4, EXOSC4, FAM53C, FAM91A1, FANCD2, FASN, FASTKD4, FBN1, FBRS, FBXL12, FBXO30, FBXO41, FBXO45, FCHSD1, FEM1C, FGFR3, FGGY, FKBP4, FKBP7, FN1, FNBP4, FOSB, FOSL2, FOXC1, FOXJ3, FOXM1, FOXN2, FRAS1, FRMD3, FRMD8, FRS2, FRY, FSD1L, FSTL1, FXR2, GABARAPL1, GABPB2, GADD45A, GADD45B, GALNT1, GALNT10, GAN, GATAD2A, GATAD2B, GCLM, GDAP2, GDF15, GDPD5, GEM, GINS1, GMDS, GMEB1, GNA13, GNB4, GOT1, GPATCH3, GPATCH4, GPHN, GPR108, GPR157, GRPEL2, GRWD1, GSK3A, GSR, GTPBP1, GTPBP4, GTSE1, GZF1, H2BC21, H2BC5, H4C8, HAPSTR1, HARS2, HBEGF, HECA, HENMT1, HES1, HEY1, HIF3A, HINFP, HIPK1, HIPK2, HIVEP1, HJURP, HLA-DPA1, HMGXB3, HMMR, HOXB6, HOXB9, HRH1, HSD17B4, HSF4, HSP90B1, HSPA14, HSPA1A, HSPA1B, HSPA1L, HSPA9, HSPBAP1, HSPH1, HUS1, ID2, IER2, IFIH1, IFNGR1, IGFBP4, IGFBP5, IGFBP6, IGHMBP2, IL4R, IMMP2L, INA, IP6K1, IPMK, IPPK, IRGQ, ISG20L2, IST1, ITGB1, ITPR2, ITPRIP, ITPRIPL2, IVNS1ABP, JAG1, JMJD1C, JMJD6, JUN, KANSL2, KAT2A, KAT2B, KBTBD8, KCMF1, KCNMA1, KCTD5, KCTD9, KDELR2, KDELR3, KDM3A, KDM5C, KDM6A, KIF11, KIF15, KIF18B, KIF20A, KIF20B, KIF23, KIFC1, KITLG, KLF10, KLF11, KLF13, KLF4, KLHL11, KPNA1, KRI1, KYNU, LAMA3, LAMA5, LAMC1, LATS1, LBH, LCOR, LDHA, LIG4, LIMCH1, LIMK2, LIN7C, LMBR1L, LMNB1, LMTK2, LPIN2, LPXN, LRBA, LRIF1, LRRC37B, LRRC58, LSG1, LTBP1, MAD2L1, MAFF, MAFG, MAGI2, MAK16, MAP1LC3B, MAP1S, MAP3K2, MAP3K5, MAP9, MAPKBP1, MBD1, MCL1, MCM10, MCOLN1, MCTP1, MDM2, MED13, MED17, MED26, MEF2D, MICA, MICB, MID1, MIDN, MKI67, MLF1, MLH3, MMAB, MMP16, MOAP1, MON1B, MORC2, MORC3, MRC2, MRPL2, MSRA, MTF1, MTHFD2, MTMR9, MTUS1, MUL1, MYH10, MYLK, MYOF, MYRIP, MYSM1, NAA25, NAB2, NAPG, NBEA, NCAPG2, NCAPH, NCDN, NCOA3, NCOA5, NDC80, NEGR1, NEK10, NEU1, NFE2L2, NFIL3, NGFR, NIP7, NKTR, NKX3-1, NLGN1, NOG, NOL9, NOLC1, NOP14, NOP16, NOP2, NOP56, NPC1, NR3C1, NR4A3, NRARP, NRBF2, NRIP1, NSUN2, NSUN5, NT5DC1, NUCB2, NUFIP1, NUSAP1, OAS3, ODC1, OFD1, ORC1, OSBPL11, OSGIN2, OSTC, P4HA3, P4HB, PABPC1L, PANK2, PANK3, PAQR3, PARP6, PARPBP, PBK, PCDH1, PCDH12, PCF11, PCK2, PCSK5, PDCD11, PDE7B, PDGFA, PDIA3, PDIA4, PDIA5, PDRG1, PER1, PEX5, PHC2, PHF23, PHKB, PHLDB1, PICALM, PIEZO2, PIGA, PIGK, PIKFYVE, PIM2, PIP4K2C, PIP5K1A, PISD, PLAGL2, PLEKHA3, PLEKHF2, PLK4, PMAIP1, PNO1, PNP, PNPLA8, POLA1, POLN, POLR2A, POLR2D, POLR3A, POLR3C, POM121, POPDC3, POU2F1, PPID, PPIF, PPIL4, PPM1L, PPP1R15A, PPP1R15B, PPP1R16B, PPP1R8, PPP2CA, PPRC1, PPTC7, PRDM10, PRDM15, PRDM2, PRDM4, PRICKLE3, PRKAB1, PRKAB2, PRKCA, PRKRIP1, PRMT5, PRNP, PRPF4, PRR11, PSAT1, PSEN1, PSME1, PSRC1, PTGR1, PTGS2, PTMA, PTPN1, PTPN12, PTPRG, PTPRH, PTRH2, PYGO1, PYROXD1, QNG1, RAB11FIP2, RAB21, RAB32, RAB3C, RAB3IL1, RAB8B, RABGEF1, RAD9A, RAE1, RALGPS1, RAP1B, RARA, RASD1, RBKS, RBM15, RBM22, RBM27, RBMS3, RC3H1, RCL1, RCN2, RCN3, RELT, REST, RGS17, RGS2, RHOBTB3, RIMOC1, RIOK2, RIOK3, RNF103, RNF114, RNF139, RNF146, RNF25, RNF40, RNF44, RNF6, RNFT1, RNPS1, RPL22L1, RPP14, RPP25, RPP38, RPRD1B, RRAD, RRM2, RRN3, RRP12, RRP1B, RSL1D1, RSRC2, RSU1, SAFB, SAMD4B, SAMHD1, SAP30BP, SAT1, SAV1, SBDS, SBF2, SCARA3, SCNM1, SDAD1, SDE2, SEC61A2, SEMA3A, SEMA3D, SEMA7A, SENP5, SEPHS2, SERINC4, SERTAD1, SERTAD2, SERTAD3, SESN2, SESN3, SETBP1, SETD1B, SETX, SEZ6L, SF3B4, SFXN2, SGIP1, SGPL1, SH2D4A, SH3BP5L, SHC3, SHCBP1, SHISA3, SIK1, SIL1, SIRT1, SIRT6, SKA2, SKA3, SKIL, SLC12A6, SLC15A4, SLC16A6, SLC19A2, SLC1A5, SLC25A19, SLC25A25, SLC25A29, SLC25A37, SLC26A6, SLC27A4, SLC2A13, SLC2A3, SLC30A1, SLC38A7, SLC39A11, SLC39A6, SLC3A2, SLC4A7, SLC67A2, SLC7A11, SLC7A14, SLCO2A1, SLFN5, SLTM, SLU7, SMCR8, SMG1, SMG5, SMOX, SMTN, SMURF1, SNAI1, SNAPC1, SNAPC2, SND1, SNN, SON, SOS2, SOWAHC, SPAG9, SPARC, SPC24, SPIRE1, SPRED1, SPRY2, SPTY2D1, SQLE, SRCAP, SRGAP1, SRRM2, SRSF3, ST6GALNAC1, ST6GALNAC3, STAM, STK10, STK35, STK4, STPG1, STX1A, STXBP3, STXBP5, SUCLG2, SUMF1, SUPT5H, SUPT6H, SUPV3L1, SURF6, SUZ12, SYDE2, SYNJ1, TACC3, TAF12, TAF13, TAF1A, TAF7, TARS1, TBP, TBPL1, TCEA1, TDG, TEX10, TEX30, TFIP11, TGFB2, TGS1, THAP1, THAP6, THNSL1, TIMM44, TIPE1, TK1, TLE3, TMEM115, TMEM127, TMEM209, TMEM33, TMEM41A, TMEM45A, TMTC2, TNFRSF10A, TNFRSF10D, TNPO1, TNR, TOMM34, TOP2A, TOP3A, TOPORS, TOR1AIP2, TOX, TP53, TP53BP2, TPCN1, TPX2, TRAF4, TRAF6, TRAPPC6B, TRIB1, TRIB3, TRIM24, TRIM26, TRIM35, TRIM36, TRMT1, TRMT6, TRMT61A, TSC22D2, TSG101, TSKU, TSPYL2, TTC3, TTC4, TTL, TTPAL, TUBA1B, TUBE1, TUFT1, TXLNG, TXNL4B, TXNRD1, TYMP, UBAP1, UBE2C, UBE2L6, UBE3A, UBIAD1, UBQLN4, UBR4, UBXN2A, UGCG, UGGT2, ULBP1, UNC13A, UNC5B, UPF3B, UPP1, URB2, USP10, USP31, USP36, USP38, USP47, UTP15, UTP3, VASN, VAT1L, VCAN, VCPIP1, VEGFA, VIP, VPS13B, VPS37A, VPS37B, VPS4B, WASF1, WBP4, WDFY4, WDR43, WDR74, WDR75, WHAMM, XPC, XPOT, XRCC4, YAP1, YARS1, YOD1, YPEL1, YRDC, YTHDC1, YY1AP1, ZBED8L, ZBTB40, ZBTB41, ZBTB43, ZBTB48, ZBTB5, ZBTB9, ZC3H3, ZCCHC2, ZCCHC8, ZDHHC5, ZFAND2A, ZFP41, ZFR, ZIK1, ZKSCAN5, ZMYM5, ZNF101, ZNF134, ZNF140, ZNF143, ZNF146, ZNF160, ZNF197, ZNF202, ZNF256, ZNF26, ZNF264, ZNF274, ZNF276, ZNF296, ZNF304, ZNF317, ZNF319, ZNF320, ZNF326, ZNF329, ZNF35, ZNF394, ZNF397, ZNF408, ZNF416, ZNF442, ZNF45, ZNF460, ZNF473, ZNF521, ZNF550, ZNF562, ZNF579, ZNF584, ZNF585B, ZNF608, ZNF655, ZNF677, ZNF697, ZNF700, ZNF721, ZNF740, ZNF746, ZNF749, ZNF75A, ZNF770, ZNF777, ZNF778, ZNF829, ZNF844, ZNF845, ZNFX1, ZRANB3, ZSCAN29, ZSWIM6

Column: DataSheet4.xlsx-BP_of_REST_target_DEGs-ID
Genes (693): AAMP, AAR2, ABHD4, ACHE, AEN, AFF4, AGRN, AHCTF1, AHR, AKAP8L, ALAS1, ALCAM, ALOXE3, AMBRA1, ANKLE2, ANLN, AP5Z1, APOBEC3B, ARC, ARID1A, ARID2, ARID3B, ASB1, ASB6, ASF1B, ASNS, ASPM, ATG4D, ATP6V0A1, ATP6V0A2, ATP6V0E2, ATP6V1B2, ATXN1L, AUP1, AURKB, AXIN1, B3GNT5, BAG1, BAG3, BAP1, BAZ1A, BAZ2A, BBS9, BCKDHB, BCL9L, BEND3, BEX2, BHLHE40, BIRC2, BIRC3, BIRC5, BLZF1, BMI1, BRAP, BRD2, BRIP1, BRMS1, BRPF1, BUB1, BUB1B, BYSL, C1RL, C21orf91, C2CD2L, C9orf72, CACNA2D1, CACNB1, CACUL1, CADPS2, CAT, CAV1, CBLL1, CCAR1, CCDC85B, CCNA2, CCNB1, CCNB2, CCNG1, CCNH, CCNL1, CCNT1, CD2BP2, CD55, CDC42EP2, CDC42EP4, CDC42SE1, CDC45, CDCA2, CDCA3, CDCA7, CDCA8, CDH24, CDK12, CDK5R1, CDKAL1, CDKN2AIP, CDKN2C, CDKN3, CEBPB, CEBPG, CEBPZ, CENPA, CENPE, CENPW, CEP55, CHAC1, CHCHD4, CHMP1B, CHORDC1, CIT, CLASRP, CLCN4, CLCN7, CLP1, CLSPN, CNNM4, CPEB2, CREBBP, CREM, CRTC2, CSRNP1, CSRNP2, CTCF, CTR9, DAGLB, DBI, DDIT3, DDX21, DDX27, DDX39B, DDX51, DEDD, DEDD2, DEPDC1, DHFR, DHX38, DHX8, DLST, DMTF1, DNAJB1, DNER, DOCK1, DPF2, DUS3L, DUSP1, DUT, DYNC1I1, DYRK1A, DYRK2, DYRK3, E2F3, E2F7, EAF1, EED, EFNB1, EGR1, EIF1, EIF1AD, EIF1B, EIF2B2, EIF2D, EIF3J, EIF4A3, EIF4G2, EIF5, EIF5A2, ELL, ELL2, EME2, EP300, EPC1, EPHA5, ERAP1, ERCC6L, ERF, ERN1, ETF1, ETV3, EXO1, EXOC4, EXOSC4, FANCD2, FASN, FBXL12, FBXO30, FBXO41, FBXO45, FEM1C, FGFR3, FN1, FOSL2, FOXC1, FOXJ3, FOXM1, FOXN2, GABARAPL1, GABPB2, GADD45A, GADD45B, GAN, GATAD2A, GATAD2B, GCLM, GDPD5, GINS1, GMEB1, GOT1, GPATCH3, GPHN, GPR108, GPR157, GRWD1, GSK3A, GTPBP4, GZF1, HARS2, HENMT1, HES1, HEY1, HIF3A, HINFP, HIPK1, HIPK2, HIVEP1, HJURP, HLA-DPA1, HOXB6, HOXB9, HSD17B4, HSF4, HSP90B1, HSPA14, HSPA1A, HSPA1B, HSPA1L, HSPA9, HSPBAP1, HSPH1, HUS1, ID2, IFIH1, IGHMBP2, IL4R, INA, IPMK, ISG20L2, IST1, ITGB1, ITPR2, IVNS1ABP, JAG1, JMJD1C, JMJD6, JUN, KAT2A, KAT2B, KBTBD8, KCMF1, KCNMA1, KCTD5, KCTD9, KDELR2, KDELR3, KDM3A, KDM5C, KIF11, KIF18B, KIF20A, KIF20B, KIF23, KIFC1, KITLG, KLF10, KLF11, KLF13, KLF4, KLHL11, KPNA1, KYNU, LAMA3, LAMA5, LAMC1, LATS1, LBH, LCOR, LIG4, LIN7C, LMBR1L, LPIN2, LPXN, LRIF1, LSG1, MAD2L1, MAFF, MAFG, MAGI2, MAP1LC3B, MAP1S, MAP3K5, MAP9, MBD1, MCL1, MCM10, MCOLN1, MDM2, MED13, MED17, MED26, MEF2D, MICA, MICB, MID1, MKI67, MLF1, MLH3, MMP16, MOAP1, MORC2, MORC3, MRC2, MTF1, MTHFD2, MTMR9, MUL1, MYH10, MYSM1, NAB2, NAPG, NCAPG2, NCAPH, NCOA3, NCOA5, NDC80, NEGR1, NEU1, NFE2L2, NFIL3, NGFR, NIP7, NKX3-1, NLGN1, NOG, NOL9, NOP14, NOP2, NOP56, NPC1, NR3C1, NR4A3, NRBF2, NRIP1, NSUN2, NSUN5, NUSAP1, OAS3, ODC1, OFD1, ORC1, OSBPL11, OSGIN2, PANK2, PANK3, PARPBP, PCDH1, PCDH12, PCF11, PCK2, PCSK5, PDCD11, PER1, PEX5, PHF23, PHKB, PICALM, PIEZO2, PIGA, PIGK, PIKFYVE, PIM2, PIP4K2C, PIP5K1A, PISD, PLAGL2, PLEKHF2, PMAIP1, PNP, PNPLA8, POLA1, POLN, POLR2A, POLR2D, POLR3A, POLR3C, POM121, POU2F1, PPID, PPIF, PPP1R15A, PPP1R15B, PPP1R8, PPP2CA, PPRC1, PRDM10, PRDM15, PRDM2, PRDM4, PRICKLE3, PRKAB1, PRKAB2, PRKCA, PRKRIP1, PRMT5, PRNP, PRPF4, PSAT1, PSEN1, PSRC1, PTGR1, PTGS2, PTPRH, PTRH2, PYGO1, RAB11FIP2, RAB21, RAB3C, RAB3IL1, RAB8B, RABGEF1, RAD9A, RAE1, RARA, RBKS, RBM15, RBM22, RCL1, RCN3, RELT, REST, RGS2, RHOBTB3, RIOK2, RIOK3, RNF103, RNF114, RNF139, RNF146, RNF25, RNF40, RNF6, RNFT1, RNPS1, RPP14, RPP25, RPP38, RPRD1B, RRM2, RRN3, RRP1B, SAFB, SAMD4B, SAMHD1, SAP30BP, SBDS, SBF2, SCNM1, SDAD1, SDE2, SEC61A2, SEMA3A, SEMA3D, SEMA7A, SENP5, SERINC4, SERTAD1, SERTAD2, SERTAD3, SETD1B, SETX, SF3B4, SFXN2, SGIP1, SGPL1, SIK1, SIL1, SIRT1, SIRT6, SKA2, SKA3, SLC12A6, SLC15A4, SLC16A6, SLC19A2, SLC1A5, SLC25A19, SLC25A25, SLC25A29, SLC25A37, SLC26A6, SLC27A4, SLC2A13, SLC2A3, SLC30A1, SLC38A7, SLC39A11, SLC39A6, SLC3A2, SLC4A7, SLC67A2, SLC7A11, SLC7A14, SLCO2A1, SLFN5, SLTM, SLU7, SMCR8, SMG1, SMG5, SMURF1, SNAPC1, SNAPC2, SND1, SON, SPC24, SPIRE1, SPTY2D1, SQLE, SRCAP, SRRM2, SRSF3, ST6GALNAC3, STAM, STK10, STK4, STPG1, STX1A, STXBP3, STXBP5, SUCLG2, SUPT5H, SUPT6H, SUZ12, SYNJ1, TACC3, TAF12, TAF13, TAF1A, TAF7, TBP, TBPL1, TCEA1, TDG, TFIP11, TGS1, THAP1, TIMM44, TK1, TLE3, TMEM115, TMEM33, TNFRSF10A, TNFRSF10D, TNPO1, TNR, TOP2A, TOPORS, TOX, TP53, TP53BP2, TPCN1, TPX2, TRAF4, TRAF6, TRAPPC6B, TRIB3, TRIM24, TRIM26, TRIM35, TRIM36, TRMT1, TRMT6, TRMT61A, TSG101, TSKU, TSPYL2, TTC3, TTC4, TTPAL, TUFT1, TXLNG, TXNL4B, TXNRD1, TYMP, UBAP1, UBE2C, UBE2L6, UBE3A, UBIAD1, UBQLN4, UBR4, UGCG, ULBP1, UNC13A, UNC5B, UPF3B, USP10, USP31, USP36, USP38, USP47, UTP15, VCPIP1, VEGFA, VPS13B, VPS37A, VPS37B, VPS4B, WBP4, WDFY4, WDR43, WDR75, XPC, XPOT, XRCC4, YAP1, YOD1, YTHDC1, YY1AP1, ZBTB40, ZBTB41, ZBTB43, ZBTB48, ZBTB5, ZBTB9, ZC3H3, ZCCHC8, ZDHHC5, ZFP41, ZIK1, ZKSCAN5, ZMYM5, ZNF101, ZNF134, ZNF140, ZNF143, ZNF160, ZNF197, ZNF202, ZNF256, ZNF26, ZNF264, ZNF274, ZNF276, ZNF296, ZNF304, ZNF317, ZNF319, ZNF320, ZNF326, ZNF329, ZNF35, ZNF394, ZNF397, ZNF408, ZNF416, ZNF442, ZNF45, ZNF460, ZNF521, ZNF550, ZNF562, ZNF579, ZNF584, ZNF585B, ZNF608, ZNF655, ZNF677, ZNF697, ZNF700, ZNF721, ZNF740, ZNF746, ZNF749, ZNF75A, ZNF770, ZNF777, ZNF778, ZNF829, ZNF844, ZNF845, ZNFX1, ZRANB3, ZSCAN29, ZSWIM6

Column: DataSheet4.xlsx-Retina-related_REST_PPI-network-HIPK2
Genes (11): CCNA2, FOSL2, HES1, JUN, MDM2, NGFR, PSEN1, SIRT1, TGFB2, TP53, VEGFA

Column: DataSheet4.xlsx-DR-related_REST_target_DEGs-VEGFA
Genes (198): ACHE, ACTB, ADAMTSL1, AGTRAP, AHR, AKAP12, ALCAM, ALDH6A1, ALDH7A1, ANKRD11, AP5Z1, ARB2A, ARID2, ARSJ, ATP6V0A2, AURKB, AXIN1, BAP1, BBS9, BIRC2, BIRC3, BIRC5, BLOC1S3, BRAP, BRIP1, C9orf72, CALR, CAT, CAV1, CCNA2, CCNH, CCNL1, CD200, CD55, CDKAL1, CDKN2C, CDKN3, CEBPB, CENPA, CEP55, CHERP, CLCN7, CNNM4, CREBBP, CTCF, DDX39B, DHFR, DHX38, DLST, DNAJB1, DUSP1, EFEMP1, EGR1, EIF2B2, EP300, ERAP1, ERF, EXO1, EXOC4, EXOSC4, FANCD2, FASN, FBN1, FBXO45, FGFR3, FN1, FOXM1, FSTL1, GABARAPL1, GAN, GDF15, GMDS, GPHN, GPR108, GSR, HBEGF, HEY1, HIF3A, HLA-DPA1, HRH1, HSD17B4, HSP90B1, IFIH1, IFNGR1, IGFBP4, IGFBP5, IGFBP6, IL4R, IMMP2L, INA, ITGB1, JAG1, JUN, KAT2A, KAT2B, KCNMA1, KDM5C, KDM6A, KIF11, KITLG, KLF11, KLF4, KPNA1, LAMA5, LCOR, LIG4, LMNB1, MAP1LC3B, MAP3K5, MCL1, MCOLN1, MDM2, MICA, MICB, MID1, MKI67, MMAB, MOAP1, MORC2, MYLK, MYSM1, NEU1, NFE2L2, NGFR, NOG, NOP56, NPC1, NR3C1, NR4A3, ODC1, OFD1, P4HB, PANK2, PANK3, PCDH12, PCK2, PDGFA, PDIA3, PEX5, PIKFYVE, PISD, POLR2A, POLR3A, PRDM15, PRKAB2, PRKCA, PRNP, PRPF4, PRR11, PSEN1, PTGS2, PTPN1, RALGPS1, RARA, RCN2, SAMHD1, SBDS, SEMA3A, SETX, SIL1, SIRT1, SIRT6, SKA2, SLC19A2, SLC1A5, SLC30A1, SLC7A14, SMURF1, SPARC, SQLE, SRCAP, STK4, STX1A, SUMF1, SUPV3L1, TACC3, TBP, TCEA1, TGFB2, TMEM127, TNFRSF10A, TOP3A, TOPORS, TP53, TRAF6, TSKU, TYMP, UBXN2A, UGCG, UGGT2, VIP, VPS13B, XPC, XRCC4, YAP1, ZCCHC8, ZFR, ZNF408

Column: DataSheet3.xlsx-DE_targets_of_DE_miRNAs-STARD13
Genes (717): AASDHPPT, ABHD5, ABL2, ABTB2, ACHE, ACTG1, ADAM23, ADAMTS18, ADAMTSL1, AEN, AFF4, AGRN, AHCTF1, AHR, AKAP12, AKIRIN1, ALDH1A2, ALDH6A1, AMBRA1, AMMECR1, ANK3, ANKRD52, APP, AR, ARB2A, ARHGAP21, ARHGAP26, ARHGAP28, ARHGAP5, ARHGEF2, ARHGEF6, ARID1A, ARID2, ARID3B, ARID5B, ARRDC4, ARSJ, ASB6, ASPH, ASTN2, ATMIN, ATP13A3, ATXN1L, B3GNT5, BACH1, BAK1, BAP1, BAZ2A, BCKDHB, BCOR, BCORL1, BEND3, BEST1, BHLHE40, BLZF1, BNC1, BNC2, BRAP, BRD1, BRD4, BROX, BRPF3, C21orf91, C3orf52, C5orf22, C6orf62, C9orf72, CACNA2D1, CACUL1, CALD1, CALR, CALU, CAMK2D, CAMK4, CAMSAP1, CARS1, CAT, CAVIN2, CBFB, CBL, CBLL1, CCDC184, CCDC82, CCNA2, CCNG1, CCNH, CCNT1, CD200, CDC42EP4, CDC42SE1, CDCA7, CDH11, CDH13, CDK5R1, CDKN1A, CDKN2AIP, CDKN3, CDR2L, CEBPB, CELF2, CELSR3, CENPI, CEP128, CEP55, CGNL1, CHAC1, CHCHD4, CHD1, CHD7, CHMP1B, CHORDC1, CHSY3, CILK1, CLCN4, CLDN11, CLEC1A, CLK1, CLP1, CNNM4, CNR1, CNST, COL12A1, COL13A1, COL25A1, COL3A1, COL4A2, COL4A5, COL4A6, COL5A1, COLEC12, CPD, CPEB2, CPEB4, CREBBP, CREBRF, CRIM1, CRK, CSGALNACT1, CSRNP1, CSRNP2, CSRP2, CTCF, CYTH3, DCBLD2, DDHD1, DDI2, DDIT3, DENND4B, DEPDC1, DIO2, DISC1, DLG5, DLST, DMTF1, DNER, DOCK1, DOCK3, DPH2, DUSP1, DUSP10, DUSP5, DUSP7, DYNC1I1, DYRK1A, DYRK2, E2F3, E2F7, EAF1, EDIL3, EED, EEIG2, EGR1, EGR3, EIF1AD, EIF1B, EIF2D, EIF3J, EIF4E, EIF4G2, EIF5, EIF5A2, ELAPOR2, ELF4, ELL, ELL2, ELOVL4, ENTPD7, EP300, EPC1, EPHA5, ERAP1, ERBIN, ESCO2, ETF1, ETS1, ETV3, FAM111A, FAM167A, FAM91A1, FANCD2, FASN, FAXDC2, FBN1, FBXL12, FBXO30, FBXO45, FEM1C, FGFR3, FKBP7, FLT1, FN1, FNBP4, FOSB, FOSL2, FOXA1, FOXC1, FOXJ3, FOXN2, FRAS1, FRS2, FRY, FSD1L, GABARAPL1, GALNT1, GALNT2, GAN, GAREM1, GAREM2, GATAD2A, GATAD2B, GBP2, GCLC, GDAP2, GEM, GINS1, GMDS, GNA13, GNB4, GPHN, GRB10, GTSE1, H2BC21, HBEGF, HECA, HEY2, HIPK1, HIPK2, HIPK3, HIVEP1, HIVEP2, HMCN1, HOXB6, HRH1, HSD17B4, HSP90B1, HSPA14, HSPA1B, HSPB8, HSPG2, HSPH1, IER2, IFI44, IGF2, INA, IPMK, IPPK, IST1, ITGB1, ITPR2, IVNS1ABP, JADE3, JAG1, JMJD1C, JOSD1, KANSL1, KAT2B, KBTBD2, KBTBD8, KCNMA1, KCNN3, KCTD5, KDM3A, KDM6A, KDM6B, KDM7A, KHNYN, KIF11, KIF1B, KIF20A, KIF23, KIT, KITLG, KLC2, KLF10, KLF13, KLF3, KLF4, KLHL11, KLHL15, KLHL28, KPNA1, LAMA2, LAMC1, LARGE1, LATS1, LBH, LCOR, LDHA, LHFPL6, LIFR, LIG4, LIMCH1, LIN7C, LMAN1, LMBR1L, LOXL2, LRBA, LRIF1, LRRC17, LRRC4, LRRC58, LRRC66, LTBP1, MACO1, MAD2L1, MAFG, MAGI2, MAK16, MAMDC2, MAP3K2, MAP3K5, MCL1, MCTP1, MED13, MED26, MEF2D, MEX3C, MFHAS1, MICB, MID1, MIDN, MIER3, MMP10, MMP16, MMRN1, MOAP1, MORC2, MORC3, MOSMO, MRAS, MSI2, MTF1, MTHFD2, MTMR9, MYBL2, MYCT1, MYH10, MYLK, MYSM1, NAA25, NAALADL2, NAMPT, NAPG, NAV3, NBEA, NCAM2, NCBP3, NCKAP5, NCOA3, NCOA5, NDFIP2, NEGR1, NEU1, NFIL3, NGFR, NKTR, NKX3-1, NLGN1, NLGN4Y, NOG, NOTCH2, NPC1, NR3C1, NR4A3, NRARP, NRBF2, NRBP1, NRIP1, NRIP3, NRXN3, NT5DC1, NUSAP1, NXF1, OGA, OSBPL11, OSGIN2, OTUD4, P3H3, PAM, PANK3, PAQR3, PARPBP, PBX1, PCDH17, PCSK5, PDE4B, PDE7B, PDGFA, PDIA5, PDIA6, PFKFB2, PHF23, PHKB, PICALM, PIEZO2, PIK3R3, PIKFYVE, PIM2, PIP5K1A, PISD, PLAGL2, PLEKHF2, PLK4, PLOD1, PLSCR4, PLXNA1, PLXNA4, PMAIP1, POLR3C, POM121, POU2F1, PPID, PPIF, PPM1L, PPP1R10, PPP1R15B, PPP1R16B, PPP4R3A, PPTC7, PRC1, PRDM1, PRDM10, PRDM2, PRDM4, PRKCA, PRKCD, PRKG1, PRMT2IP, PROSER2, PRR5L, PSEN1, PTGIS, PTGS2, PTP4A1, PTPN12, PTPN21, PTPRD, PYGO1, PYROXD1, RAB11FIP2, RAB21, RAB32, RAB3C, RAB8B, RAD51B, RALGAPA2, RALGPS1, RAP1B, RAPGEF4, RARA, RARG, RASD1, RASGRF2, RASSF8, RB1CC1, RBM15, RBM24, RBM27, RBMS3, RC3H1, RCN2, RECK, RELT, REPS2, REST, RETREG3, RFTN2, RGS17, RGS5, RGS7BP, RHOBTB3, RIMOC1, RIOK3, RMND5A, RNF103, RNF139, RNF4, RNF44, RNF6, RNPS1, RO60, ROBO1, RPS6KL1, RRAD, RSPO3, RYBP, SAFB, SAMHD1, SAMSN1, SAP30BP, SAV1, SBF2, SBNO1, SCAF4, SCP2, SCUBE2, SDAD1, SDE2, SEH1L, SELP, SEMA3A, SEMA3D, SEMA5A, SEMA6D, SEMA7A, SENP5, SERTAD2, SERTAD3, SESN2, SESN3, SETBP1, SEZ6L, SFRP1, SFXN2, SGIP1, SGPL1, SH3BP4, SH3BP5L, SHCBP1, SHISA2, SHISA3, SHLD2, SIK1, SIN3B, SIRT1, SKIL, SLC12A6, SLC15A4, SLC16A14, SLC16A6, SLC19A2, SLC25A21, SLC25A25, SLC25A37, SLC26A6, SLC27A4, SLC2A13, SLC2A3, SLC36A1, SLC38A7, SLC38A9, SLC39A11, SLC4A7, SLC67A2, SLC6A8, SLC6A9, SLC7A11, SLC7A14, SLC9A1, SLFN5, SLIT2, SMAD7, SMCR8, SMIM13, SMURF1, SNAI1, SNAPC1, SNN, SON, SOS2, SOWAHC, SPARC, SPIRE1, SPOCK1, SPOCK3, SPRED1, SPRY2, SPRY4, SPTY2D1, SRCAP, SREK1, SRGAP1, SSH1, ST6GALNAC3, STK35, STX11, STXBP3, STXBP5, SUCO, SULF1, SUMF1, SUZ12, SYDE2, SYNJ1, TADA2B, TASOR2, TBKBP1, TBP, TBPL1, TCEA1, TDG, TENT4B, TENT5A, TES, TGFBR1, TGIF1, TGS1, THSD7A, TIPARP, TLE3, TLK2, TLL1, TMEM132B, TMEM33, TMTC2, TNPO1, TOMM34, TOR1AIP2, TOX, TP53, TP53BP2, TRAF6, TRIB1, TRIM23, TRIM36, TRIM8, TRPC3, TSC22D2, TSPAN13, TTL, TUT7, TXLNG, TXNRD1, UBE3A, UBQLN4, UGCG, UNC13A, UPF3B, USP31, USP36, USP38, VASN, VAT1L, VCAN, VCPIP1, VCPKMT, VEGFA, VGLL3, VPS13B, VPS37A, VPS4B, WAPL, WASF1, WBP4, WDR43, WDR45B, WHAMM, WTAP, XKR8, XPOT, YAP1, YARS1, YOD1, YPEL1, YRDC, YTHDC1, YTHDF3, ZBTB2, ZBTB39, ZBTB41, ZBTB43, ZBTB5, ZBTB9, ZC3H12C, ZCCHC2, ZDHHC18, ZDHHC5, ZFHX3, ZFP28, ZFR, ZIK1, ZKSCAN5, ZNF140, ZNF197, ZNF281, ZNF304, ZNF329, ZNF37A, ZNF415, ZNF468, ZNF518A, ZNF518B, ZNF521, ZNF584, ZNF585A, ZNF608, ZNF655, ZNF697, ZNF699, ZNF700, ZNF710, ZNF721, ZNF765, ZNF773, ZNF844, ZSCAN29, ZSWIM6
